Paper: PMC12728825
Source: Rummagene, which extracts columns of genes from supplementary tables. Genes are given as human symbols even where the study used another organism, and not in the table's order.

Column: NIHMS2120417-supplement-MMC1.pdf-1-Target
Genes (23): CD34, CD68, TOX, HLA-A, SMN1, ICOS, CD44, ENTPD1, CD14, VSIR, PECAM1, NCAM1, CD4, PCNA, IDO1, CD8A, PTPRC, CD163, LAMP1, COL4A1, CD40, SOX2, ATM
